Gene lists read by software from the paper's tables and supplementary files (Rummagene). Names were converted to human gene symbols, whatever the organism studied; row order is not kept.

Genes (18): IGF1R HIPK4 LTK LRRK2 ALK NEK9 DYRK1A INSR TTK CLK2 INSRR NUAK1 DYRK1B TSSK1B PTK2B HIPK1 LCK ROS1
Column: id5b00136.nxml--Unnamed_0
Caption: The highest-scored kinases (by fold enrichment) and their respective p values are reported in **Table 2**  Highly Scored Human Kinases for Active T. brucei Inhibitors Defined as pEC50 ≥ 6, Grouped by Human Kinase Percent Inhibition CutoffsakinaseDYRK1BDYRK1AARK5CDK1/cyclinBCDK3/cyclinEHIPK1CDK5/p35NEK9HIPK4LCKGSK3αCLK2TSSK1LRRK2ROSGSK3βLTKCDK2/cyclinETTKIRRCDK2/cyclinAIGF1RALKLRRK2-G2019SPYK2INSRPLK1–002ABL-Q252HABL-M351T

Paper: PMC4791575
